Paper: PMC10344526
Source: Rummagene, which extracts columns of genes from supplementary tables. Genes are given as human symbols even where the study used another organism, and not in the table's order.

Column: cm9-136-1671-s001.pdf-1-Unnamed_3
Caption: SUPPLEMENTARY MATERIAL
Genes (5): MSTO1, MTX1, MUC1, YY1AP1, TRIM46

Column: cm9-136-1671-s001.pdf-2-Unnamed_3
Caption: SUPPLEMENTARY MATERIAL
Genes (5): UNC5CL, GON4L, OR2J3, TERT, HLA-A

Column: cm9-136-1671-s001.pdf-3-APOBEC2
Caption: SUPPLEMENTARY MATERIAL
Genes (7): NOC3L, GRID2IP, PLCE1, ARC, C1QTNF9, FZD8, APOBEC2

Column: cm9-136-1671-s001.pdf-6-THBS3
Caption: SUPPLEMENTARY MATERIAL
Genes (8): TTC33, DAP3, CDX1, GON4L, TERT, RPL37, PRKAA1, YY1AP1

Column: cm9-136-1671-s001.pdf-13-LRPPRC
Caption: SUPPLEMENTARY MATERIAL
Genes (6): PRKAA1, LRPPRC, TTC33, CDKN2AIP, ANKRD50, PTGER4
